Gene lists read by software from the paper's tables and supplementary files (Rummagene). Names were converted to human gene symbols, whatever the organism studied; row order is not kept.

Genes (13): PRSS1, EPCAM, MSH6, TP53, MLH1, STK11, PALB2, BRCA1, BRCA2, PMS2, MSH2, CDKN2A, ATM
Column: v1.xml-Table_2-Genes_linked_topancreaticcancer_risk

Paper: PMC5746874
